Paper: PMC5172248
Source: Rummagene, which extracts columns of genes from supplementary tables. Genes are given as human symbols even where the study used another organism, and not in the table's order.

Column: srep39262.nxml--Gene
Caption: (hsWD40) proteins, each of which represents the typical protein product of an hsWD40 gene (**Table 1**)  The hsWD40 genes and the chromosomes they belong toWDR49WDR53WDR54WDR55WDR5WDR59WDR5BWDR60WDR61WDR62WDR6WDR63WDR64WDR66WDR70WDR7WDR72WDR73WDR74WDR75WDR76WDR77WDR78WDR81WDR82WDR83WDR86WDR87WDR88WDR89WDR90WDR91WDR92WDSUB1WDTC1WIPI1WIPI2WRAP53WRAP73WSB1WSB2ZNF106
Genes (44): AAAS AAMP AHI1 APAF1 ARPC1A ARPC1B ATG16L1 ATG16L2 BOP1 BRWD1 BRWD3 BTRC BUB3 CDC20 CDC20B CDC40 CFAP43 CFAP44 CFAP52 CFAP57 CHAF1B CIAO1 COPA COPB2 CORO1A CORO1B CORO1C CORO2A CORO2B CORO6 CORO7 CSTF1 DAW1 DCAF10 DCAF11 DCAF12 DCAF12L1 DCAF12L2 DCAF13 DCAF4 DCAF4L1 DCAF4L2 FBXW10B UTP4

Column: srep39262.nxml--Gene_1
Genes (44): DCAF5 DCAF7 DCAF8 DCAF8L1 DCAF8L2 DDB1 DDB2 DENND3 DMXL1 DMXL2 DNAI1 DNAI2 DPH7 DTL DYNC1I1 DYNC1I2 EDC4 EED EIF2A EIF3B EIF3I ELP2 EML1 EML2 EML3 EML4 EML5 EML6 ERCC8 FBXW10 FBXW11 FBXW12 FBXW2 FBXW4 FBXW5 FBXW7 FBXW8 FBXW9 FZR1 GEMIN5 GNB1 GNB1L GNB2 RACK1

Column: srep39262.nxml--Gene_2
Genes (44): GNB3 GNB4 GNB5 GTF3C2 HERC1 HIRA HPS5 IFT122 IFT140 IFT172 IFT80 KATNB1 KCTD3 KIF21A KIF21B LRBA LRWD1 LYST MAPKBP1 MED16 MIOS MLST8 NBEA NBEAL1 NBEAL2 NEDD1 NLE1 NOL10 NSMAF NUP37 NUP43 NWD1 NWD2 PAAF1 PAFAH1B1 PAK1IP1 PALB2 PAN2 PEX7 PHIP PIK3R4 PLAA PLRG1 WDR97

Column: srep39262.nxml--Gene_3
Genes (44): COP1 POC1A POC1B PPP2R2A PPP2R2B PPP2R2C PPP2R2D PPWD1 PREB PRPF19 PRPF4 PWP1 PWP2 RAE1 RBBP4 RBBP5 RBBP7 RIC1 RPTOR RRP9 SCAP SEC13 SEC31A SEC31B SEH1L SHKBP1 SMU1 SNRNP40 SPAG16 STRAP STRN STRN3 STRN4 STXBP5 STXBP5L TAF5 TAF5L TBC1D31 TBL1X TBL1XR1 TBL1Y TBL2 TBL3 TECPR2

Column: srep39262.nxml--Gene_4
Genes (44): DCAF1 DYNC2I2 EIPR1 TEP1 THOC3 THOC6 TLE1 TLE2 TLE3 TLE4 TLE6 TRAF7 UTP15 UTP18 WDFY1 WDFY2 WDHD1 WDR1 WDR12 WDR13 WDR17 WDR18 WDR19 WDR20 WDR24 WDR25 WDR26 WDR27 WDR3 WDR31 WDR33 WDR35 WDR36 WDR37 WDR38 WDR4 WDR41 WDR43 WDR44 WDR45 WDR45B WDR46 WDR47 WDR48

Column: srep39262.nxml--Gene_5
Genes (42): CFAP251 DNAAF10 DNAI3 DNAI4 DYNC2I1 SKIC8 WDR49 WDR5 WDR53 WDR54 WDR55 WDR59 WDR5B WDR6 WDR62 WDR64 WDR7 WDR70 WDR72 WDR73 WDR74 WDR75 WDR76 WDR77 WDR81 WDR82 WDR83 WDR86 WDR87 WDR88 WDR89 WDR90 WDR91 WDSUB1 WDTC1 WIPI1 WIPI2 WRAP53 WRAP73 WSB1 WSB2 ZNF106

Column: srep39262-s2.xlsx-Supp_Table_S1-Ensembl_gene_ID
Caption: Supplementary Dataset 1
Genes (261): AAAS AAMP AHI1 APAF1 ARPC1A ARPC1B ATG16L1 ATG16L2 BOP1 BRWD1 BRWD3 BTRC BUB3 CDC20 CDC20B CDC40 CFAP251 CFAP43 CFAP44 CFAP52 CFAP57 CHAF1B CIAO1 COP1 COPA COPB2 CORO1A CORO1B CORO1C CORO2A CORO2B CORO6 CORO7 CSTF1 DAW1 DCAF1 DCAF10 DCAF11 DCAF12 DCAF12L1 DCAF12L2 DCAF13 DCAF4 DCAF4L1 DCAF4L2 DCAF5 DCAF7 DCAF8 DCAF8L1 DCAF8L2 DDB1 DDB2 DENND3 DMXL1 DMXL2 DNAAF10 DNAI1 DNAI2 DNAI3 DNAI4 DPH7 DTL DYNC1I1 DYNC1I2 DYNC2I1 DYNC2I2 EDC4 EED EIF2A EIF3B EIF3I EIPR1 ELP2 EML1 EML2 EML3 EML4 EML5 EML6 ERCC8 FBXW10 FBXW10B FBXW11 FBXW12 FBXW2 FBXW4 FBXW5 FBXW7 FBXW8 FBXW9 FZR1 GEMIN5 GNB1 GNB1L GNB2 GNB3 GNB4 GNB5 GTF3C2 HERC1 HIRA HPS5 IFT122 IFT140 IFT172 IFT80 KATNB1 KCTD3 KIF21A KIF21B LRBA LRWD1 LYST MAPKBP1 MED16 MIOS MLST8 NBEA NBEAL1 NBEAL2 NEDD1 NLE1 NOL10 NSMAF NUP37 NUP43 NWD1 NWD2 PAAF1 PAFAH1B1 PAK1IP1 PALB2 PAN2 PEX7 PHIP PIK3R4 PLAA PLRG1 POC1A POC1B PPP2R2A PPP2R2B PPP2R2C PPP2R2D PPWD1 PREB PRPF19 PRPF4 PWP1 PWP2 RACK1 RAE1 RBBP4 RBBP5 RBBP7 RIC1 RPTOR RRP9 SCAP SEC13 SEC31A SEC31B SEH1L SHKBP1 SKIC8 SMU1 SNRNP40 SPAG16 STRAP STRN STRN3 STRN4 STXBP5 STXBP5L TAF5 TAF5L TBC1D31 TBL1X TBL1XR1 TBL1Y TBL2 TBL3 TECPR2 TEP1 THOC3 THOC6 TLE1 TLE2 TLE3 TLE4 TLE6 TRAF7 UTP15 UTP18 WDFY1 WDFY2 WDHD1 WDR1 WDR12 WDR13 WDR17 WDR18 WDR19 WDR20 WDR24 WDR25 WDR26 WDR27 WDR3 WDR31 WDR33 WDR35 WDR36 WDR37 WDR38 WDR4 WDR41 WDR43 WDR44 WDR45 WDR45B WDR46 WDR47 WDR48 WDR49 WDR5 WDR53 WDR54 WDR55 WDR59 WDR5B WDR6 WDR62 WDR64 WDR7 WDR70 WDR72 WDR73 WDR74 WDR75 WDR76 WDR77 WDR81 WDR82 WDR83 WDR86 WDR87 WDR88 WDR89 WDR90 WDR91 WDR97 WDSUB1 WDTC1 WIPI1 WIPI2 WRAP53 WRAP73 WSB1 WSB2 ZNF106

Column: srep39262-s2.xlsx-Supp_Table_S1-Gene_Symbol; srep39262-s2.xlsx-Supp_Table_S9-Gene_symbol
Caption: Supplementary Dataset 1
Genes (256): AAAS AAMP AHI1 APAF1 ARPC1A ARPC1B ATG16L1 ATG16L2 BOP1 BRWD1 BRWD3 BTRC BUB3 CDC20 CDC20B CDC40 CFAP251 CHAF1B CIAO1 COP1 COPA COPB2 CORO1A CORO1B CORO1C CORO2A CORO2B CORO6 CORO7 CSTF1 DAW1 DCAF1 DCAF10 DCAF11 DCAF12 DCAF12L1 DCAF12L2 DCAF13 DCAF4 DCAF4L1 DCAF4L2 DCAF5 DCAF7 DCAF8 DCAF8L1 DCAF8L2 DDB1 DDB2 DENND3 DMXL1 DMXL2 DNAAF10 DNAI1 DNAI2 DNAI3 DNAI4 DTL DYNC1I1 DYNC1I2 DYNC2I1 DYNC2I2 EDC4 EED EIF2A EIF3B EIF3I EIPR1 ELP2 EML1 EML2 EML3 EML4 EML5 EML6 ERCC8 FBXW10 FBXW10B FBXW11 FBXW12 FBXW2 FBXW4 FBXW5 FBXW7 FBXW8 FBXW9 FZR1 GEMIN5 GNB1 GNB1L GNB2 GNB3 GNB4 GNB5 GTF3C2 HERC1 HIRA HPS5 IFT122 IFT140 IFT172 IFT80 KATNB1 KCTD3 KIF21A KIF21B LRBA LRWD1 LYST MAPKBP1 MED16 MIOS MLST8 NBEA NBEAL1 NBEAL2 NEDD1 NLE1 NOL10 NSMAF NUP37 NUP43 NWD1 NWD2 PAAF1 PAFAH1B1 PAK1IP1 PALB2 PAN2 PEX7 PHIP PIK3R4 PLAA PLRG1 POC1A POC1B PPP2R2A PPP2R2B PPP2R2C PPP2R2D PPWD1 PREB PRPF19 PRPF4 PWP1 PWP2 RACK1 RAE1 RBBP4 RBBP5 RBBP7 RIC1 RPTOR RRP9 SCAP SEC13 SEC31A SEC31B SEH1L SHKBP1 SKIC8 SMU1 SNRNP40 SPAG16 STRAP STRN STRN3 STRN4 STXBP5 STXBP5L TAF5 TAF5L TBL1X TBL1XR1 TBL1Y TBL2 TBL3 TECPR2 TEP1 THOC3 THOC6 TLE1 TLE2 TLE3 TLE4 TLE6 TRAF7 UTP15 UTP18 UTP4 WDFY1 WDFY2 WDHD1 WDR1 WDR12 WDR13 WDR17 WDR18 WDR19 WDR20 WDR24 WDR25 WDR26 WDR27 WDR3 WDR31 WDR33 WDR35 WDR36 WDR37 WDR38 WDR4 WDR41 WDR43 WDR44 WDR45 WDR45B WDR46 WDR47 WDR48 WDR49 WDR5 WDR53 WDR54 WDR55 WDR59 WDR5B WDR6 WDR62 WDR64 WDR7 WDR70 WDR72 WDR73 WDR74 WDR75 WDR76 WDR77 WDR81 WDR82 WDR83 WDR86 WDR87 WDR88 WDR89 WDR90 WDR91 WDR97 WDSUB1 WDTC1 WIPI1 WIPI2 WRAP53 WRAP73 WSB1 WSB2 ZNF106

Column: srep39262-s2.xlsx-Supp_Table_S7-Human_gene_symbol
Caption: Supplementary Dataset 1
Genes (262): AAAS AAMP AHI1 APAF1 ARPC1A ARPC1B ATG16L1 ATG16L2 BOP1 BRWD1 BRWD3 BTRC BUB3 CDC20 CDC20B CDC40 CFAP251 CFAP43 CFAP44 CFAP52 CFAP57 CHAF1B CIAO1 COP1 COPA COPB2 CORO1A CORO1B CORO1C CORO2A CORO2B CORO6 CORO7 CSTF1 DAW1 DCAF1 DCAF10 DCAF11 DCAF12 DCAF12L1 DCAF12L2 DCAF13 DCAF4 DCAF4L1 DCAF4L2 DCAF5 DCAF7 DCAF8 DCAF8L1 DCAF8L2 DDB1 DDB2 DENND3 DMXL1 DMXL2 DNAAF10 DNAI1 DNAI2 DNAI3 DNAI4 DPH7 DTL DYNC1I1 DYNC1I2 DYNC2I1 DYNC2I2 EDC4 EED EIF2A EIF3B EIF3I EIPR1 ELP2 EML1 EML2 EML3 EML4 EML5 EML6 ERCC8 FBXW10 FBXW10B FBXW11 FBXW12 FBXW2 FBXW4 FBXW5 FBXW7 FBXW8 FBXW9 FZR1 GEMIN5 GNB1 GNB1L GNB2 GNB3 GNB4 GNB5 GTF3C2 HERC1 HIRA HPS5 IFT122 IFT140 IFT172 IFT80 KATNB1 KCTD3 KIF21A KIF21B LRBA LRWD1 LYST MAPKBP1 MED16 MIOS MLST8 NBEA NBEAL1 NBEAL2 NEDD1 NLE1 NOL10 NSMAF NUP37 NUP43 NWD1 NWD2 PAAF1 PAFAH1B1 PAK1IP1 PALB2 PAN2 PEX7 PHIP PIK3R4 PLAA PLRG1 POC1A POC1B PPP2R2A PPP2R2B PPP2R2C PPP2R2D PPWD1 PREB PRPF19 PRPF4 PWP1 PWP2 RACK1 RAE1 RBBP4 RBBP5 RBBP7 RIC1 RPTOR RRP9 SCAP SEC13 SEC31A SEC31B SEH1L SHKBP1 SKIC8 SMU1 SNRNP40 SPAG16 STRAP STRN STRN3 STRN4 STXBP5 STXBP5L TAF5 TAF5L TBC1D31 TBL1X TBL1XR1 TBL1Y TBL2 TBL3 TECPR2 TEP1 THOC3 THOC6 TLE1 TLE2 TLE3 TLE4 TLE6 TRAF7 UTP15 UTP18 UTP4 WDFY1 WDFY2 WDHD1 WDR1 WDR12 WDR13 WDR17 WDR18 WDR19 WDR20 WDR24 WDR25 WDR26 WDR27 WDR3 WDR31 WDR33 WDR35 WDR36 WDR37 WDR38 WDR4 WDR41 WDR43 WDR44 WDR45 WDR45B WDR46 WDR47 WDR48 WDR49 WDR5 WDR53 WDR54 WDR55 WDR59 WDR5B WDR6 WDR62 WDR64 WDR7 WDR70 WDR72 WDR73 WDR74 WDR75 WDR76 WDR77 WDR81 WDR82 WDR83 WDR86 WDR87 WDR88 WDR89 WDR90 WDR91 WDR97 WDSUB1 WDTC1 WIPI1 WIPI2 WRAP53 WRAP73 WSB1 WSB2 ZNF106
